Gene lists read by software from the paper's tables and supplementary files (Rummagene). Names were converted to human gene symbols, whatever the organism studied; row order is not kept.

Genes (52): JAK3 MET ALK IDH2 FGFR1 BRAF PTEN NTRK1 IDH1 GATA3 KIT RHOA CCNE1 CDH1 CDK4 CCND1 HRAS TERT CDK12 CDK6 FBXW7 AR SMAD4 ATM MAPK3 ROS1 BRCA1 HNF1A ESR1 TP53 NFE2L2 STK11 PDGFRA TSC1 DDR2 MYC NOTCH1 PIK3CA NRAS AKT1 FGFR2 MTOR ERBB2 BRCA2 APC RB1 EGFR MAP2K2 RAF1 CDKN2A ARID1A KRAS
Column: 41523_2021_218_MOESM2_ESM.xlsx-ctDNA-Gen
Caption: detected in C2D1. From the 159 mutations in baseline, 79 had a VAF ≥ 0.**4**  Data set

Paper: PMC7859394
